Paper: PMC4455917
Source: Rummagene, which extracts columns of genes from supplementary tables. Genes are given as human symbols even where the study used another organism, and not in the table's order.

Column: 12920_2015_Article_100.nxml--Mechanism
Caption: Gene expression measurements in each training data set (GSE1**2**)  Classifier linear model(Constant)CDK2DPPA4ERBB2FOXA2Gamma secretaseIL11MAP2K3MBD1MEIS1MST1RNF1NFE2L2NorepinephrineNOS2NR2F6PPARGS100A8/S100A9 complexSulindac sulfide
Genes (14): CDK2 DPPA4 ERBB2 FOXA2 IL11 MAP2K3 MBD1 MEIS1 MST1R NF1 NFE2L2 NOS2 NR2F6 PPARG
